Paper: PMC9617049
Source: Rummagene, which extracts columns of genes from supplementary tables. Genes are given as human symbols even where the study used another organism, and not in the table's order.

Column: 41467_2022_34111_MOESM3_ESM.xlsx-Sheet1-Unnamed_9
Caption: read counts of a select few sgRNAs became increasingly prominent in the population (Fig. **1**)  Supplementary Data 1
Genes (10): SHISA4, B3GAT1, IL15RA, NXPE4, ATP6V1C1, PRR36, IFITM2, B4GALNT2, GATA5, CCND3

Column: 41467_2022_34111_MOESM7_ESM.xlsx-Figure_1d-Unnamed_1
Genes (6): ANXA11, B3GAT1, B4GALNT2, TGM2, GPHA2, NXPE4
